Gene lists read by software from the paper's tables and supplementary files (Rummagene). Names were converted to human gene symbols, whatever the organism studied; row order is not kept.

Genes (39): ABCG2 ADAM17 ALDH2 CD274 CD44 CMAS CPA4 DPYD EGFR ERBB2 ESR1 ESR2 FGFR2 FGFR4 GSTP1 HGF HP KDR KRAS MAGEA2 MAGEA2B MAP2K7 MET MST1R PER2 PLG PROM1 PTPN11 RGS22 RHBDF2 ROS1 SERPINE1 SPHK1 SRM SST TRIO TYMS UBXN11 UGT2B7
Column: Table_1.xls-related-genes_1-ALDH1A1
Caption: 41 genes ( **Supplementary Table 1**)  Click here for additional data file

Paper: PMC9425068
